Source: Rummagene, which extracts columns of genes from supplementary tables. Genes are given as human symbols even where the study used another organism, and not in the table's order.

Genes (11): ABCB1, ABCC2, CUBN, GAPDH, LRP2, SLC22A12, SLC22A2, SLC22A6, SLC22A8, SLC2A9, SLC47A1
Column: bioengineering-11-00007.nxml-Table_1-Gene

Paper: PMC10813028
